Paper: PMC6937305
Gene lists read by software from the paper's tables and supplementary files (Rummagene). Names were converted to human gene symbols, whatever the organism studied; row order is not kept.

Column: 41598_2019_56910_MOESM3_ESM.xls-template-Unnamed_0; 41598_2019_56910_MOESM3_ESM.xls-I_plate1A_Patient_A-Unnamed_0; 41598_2019_56910_MOESM3_ESM.xls-I_plate_1B_Patient_A-Unnamed_0; 41598_2019_56910_MOESM3_ESM.xls-I_plate_2A_Patient_A-Unnamed_0; 41598_2019_56910_MOESM3_ESM.xls-I_plate_2B_Patient_A-Unnamed_0; and 34 more
Caption: Supplementary Information 3
Genes (17): GRB7 CD68 MYBL2 GAPDH CCNB1 GUSB SLC25A16 MMP11 ACTB BCL2 SCUBE2 PGR TFRC GSTM1 CTSV BAG1 RPLP0

Column: 41598_2019_56910_MOESM3_ESM.xls-template-Unnamed_4; 41598_2019_56910_MOESM3_ESM.xls-I_plate1A_Patient_A-Unnamed_4; 41598_2019_56910_MOESM3_ESM.xls-I_plate_1B_Patient_A-Unnamed_4; 41598_2019_56910_MOESM3_ESM.xls-I_plate_2A_Patient_A-Unnamed_4; 41598_2019_56910_MOESM3_ESM.xls-I_plate_2B_Patient_A-Unnamed_4; and 34 more
Caption: Supplementary Information 3
Genes (13): PGR MYBL2 BCL2 RPLP0 GUSB ACTB SCUBE2 MMP11 GAPDH CCNB1 TFRC GRB7 CTSV

Column: 41598_2019_Article_56910.nxml--Genes
Caption: a pilot study, who were previously tested for the Oncotype Dx RS between January 20**1**  Overview of the variation coefficients regarding the 21 gene transcripts within a single qPCR plate and between two independent platesIntra plateESR1 (ER)BCL2BIRC5 (Survivin)ERBB2 (Her2)CTSL2GSTM1GUSBRTC (internal assay control)PGRMKI67 (Ki67)CCNB1GRB7CD68GAPDHTFRCPPC (internal assay control)SCUBE2AURKA (STK15)MYBL2MMP11BAG1RPLP0ACTBGDC(internal assay control)meanmedian
Genes (16): PGR BAG1 CCNB1 TFRC ACTB GSTM1 RPLP0 MYBL2 BCL2 CD68 SCUBE2 MMP11 CTSV GUSB GAPDH GRB7

Column: 41598_2019_56910_MOESM2_ESM.xls-Plate_Layout-1; 41598_2019_56910_MOESM2_ESM.xls-Plate_Layout-4; 41598_2019_56910_MOESM2_ESM.xls-Plate_Layout-7; 41598_2019_56910_MOESM2_ESM.xls-Plate_Layout-10
Caption: Supplementary Information 2
Genes (7): BIRC5 ERBB2 BCL2 CTSV GSTM1 GUSB ESR1

Column: 41598_2019_56910_MOESM2_ESM.xls-Plate_Layout-2; 41598_2019_56910_MOESM2_ESM.xls-Plate_Layout-5; 41598_2019_56910_MOESM2_ESM.xls-Plate_Layout-8; 41598_2019_56910_MOESM2_ESM.xls-Plate_Layout-11
Caption: Supplementary Information 2
Genes (7): MKI67 CCNB1 TFRC GRB7 CD68 PGR GAPDH

Column: 41598_2019_56910_MOESM2_ESM.xls-Plate_Layout-3; 41598_2019_56910_MOESM2_ESM.xls-Plate_Layout-6; 41598_2019_56910_MOESM2_ESM.xls-Plate_Layout-9; 41598_2019_56910_MOESM2_ESM.xls-Plate_Layout-12
Caption: Supplementary Information 2
Genes (8): BAG1 MYBL2 ACTB AURKA SCUBE2 MMP11 SLC25A16 RPLP0

Column: 41598_2019_56910_MOESM2_ESM.xls-Gene_List_A-Gene_Symbol; 41598_2019_56910_MOESM2_ESM.xls-Gene_List_B-Gene_Symbol
Caption: Supplementary Information 2
Genes (22): BCL2 ACTB GAPDH MMP11 BIRC5 TFRC BAG1 AURKA MYBL2 SLC25A16 CTSV SCUBE2 ESR1 MKI67 GUSB RPLP0 PGR CCNB1 CD68 GSTM1 ERBB2 GRB7
